Paper: PMC3077364
Source: Rummagene, which extracts columns of genes from supplementary tables. Genes are given as human symbols even where the study used another organism, and not in the table's order.

Column: ppat.1002020.s004.xls-Sheet1-Unnamed_7
Caption: a 5 or 6 bp gap between ZFPs, and formation of hetero or homodimers (**Table S2**)  Putative off-target sites of X4-ZFNs.(XLS)  Click here for additional data file
Genes (7): ADAMTS17, BHLHE40, CXCR4, MYO1F, SLC29A4, TNIP1, ZFP36L1
